Paper: PMC10899074
Gene lists read by software from the paper's tables and supplementary files (Rummagene). Names were converted to human gene symbols, whatever the organism studied; row order is not kept.

Column: mmc2.xlsx-6-Target_gene
Genes (1213): ABCA1, ABCA12, ABCB9, ABHD12B, ABHD17B, ABHD5, ABL2, ACOT11, ACTA2, ACVR1C, ACVR2A, ADAM10, ADAM19, ADAMTS10, ADAMTS5, ADCY2, ADCY3, ADCY6, ADD2, ADGRA3, ADGRD1, ADGRG6, ADORA2B, AFAP1, AFF3, AFF4, AGFG1, AGFG2, AGO2, AGO3, AGPAT3, AGRN, AK2, AK4, AKIRIN1, ALDH1L2, ALDH4A1, ALG9, AMD1, AMER2, AMMECR1L, ANK2, ANKFY1, AP5M1, APBA2, APEX1, APLNR, APPBP2, ARB2A, ARF3, ARFGEF1, ARHGAP12, ARHGAP21, ARHGEF11, ARHGEF37, ARID1B, ARID2, ARID3A, ARID4B, ARL8B, ARMC8, ARPP21, ARRDC4, ARX, ASAP1, ATL3, ATP10B, ATP11B, ATP2B1, ATP5MC3, ATP8A1, ATP9A, ATXN10, ATXN3, AXIN1, B3GNT7, BACE1, BAG2, BAHD1, BAK1, BAZ2B, BBX, BCL2L13, BCL3, BCORL1, BEND3, BEND4, BEX3, BHLHE41, BICC1, BLOC1S5, BLTP1, BMI1, BMP2K, BMP3, BMPR2, BRPF3, BRSK1, BRSK2, BRWD3, BTG2, BZW1, C11orf87, C19orf81, C1orf21, C1orf52, C2CD2, CA10, CA12, CA7, CABLES1, CABLES2, CABP1, CACNA1A, CACNA2D3, CACNG2, CACYBP, CADM1, CALN1, CAMK1D, CAND1, CAPN7, CAPZA1, CASC3, CASP8, CBFA2T3, CBFB, CBX5, CCDC120, CCDC149, CCDC28B, CCDC50, CCDC6, CCDC71, CCDC85C, CCDC88A, CCDC88C, CCDC92, CCM2, CCN4, CCNG1, CCNJ, CCNK, CCNT2, CCNY, CCT3, CD2AP, CDC6, CDH11, CDH24, CDH5, CDIP1, CDK18, CDON, CDR2L, CDS1, CDS2, CDYL2, CECR2, CEMIP, CEP135, CHIC1, CHRM2, CHST1, CISD2, CITED2, CKAP4, CLCN3, CLCN5, CLCN6, CLP1, CLPP, CLSTN2, CNN3, CNNM2, CNOT1, CNOT6, CNOT7, CNR1, CNTN2, COL11A2, COL21A1, COL26A1, COL27A1, COL3A1, COLGALT2, COLQ, COMMD3-BMI1, CORO1C, COX7B, CPD, CPEB3, CPEB4, CPNE2, CREB1, CREBRF, CRKL, CRP, CRTC1, CSDC2, CSE1L, CSF1, CSRNP1, CSRP2, CTDSP2, CTDSPL, CTDSPL2, CTH, CXADR, CYB561D1, CYP39A1, DAB2IP, DAZAP2, DCAF17, DCAF7, DCBLD2, DCC, DCP1A, DCP2, DCPH1, DCUN1D1, DCUN1D4, DCX, DDAH1, DDB1, DDHD1, DDI2, DDX6, DENND11, DENND5B, DEPDC1B, DGKE, DGKI, DIDO1, DIRAS1, DIRAS2, DKK2, DLG2, DLGAP3, DLK1, DLL4, DMBX1, DNAAF9, DNAJB1, DNAJC13, DNAJC3, DOCK11, DOT1L, DPY19L3, DPYSL5, DROSHA, DRP2, DST, DTNA, DTX1, DTX4, DUSP18, DUSP5, DVL2, DYNLL2, E2F3, E2F6, E2F7, EBF3, EBF4, ECE1, EDAR, EDEM3, EDRF1, EEIG1, EEPD1, EFNA2, EFNB2, EFR3A, EGR3, EHD3, EHF, EIF2B3, EIF2S2, EIF5, ELAVL2, ELFN2, ELL2, ELMO1, ELOVL4, ELOVL6, ELP6, EML1, EN1, EN2, ENAH, EPB41, EPB41L1, EPB41L2, EPB41L4A, EPHB2, ERC2, ERG, ERMP1, ERP44, EYA1, EYA4, F3, FAAP100, FAAP24, FADS1, FAM133A, FAM133B, FAM13A, FAM177A1, FAM184A, FAM193B, FAM222A, FAM222B, FAM53C, FAM78A, FAXC, FBLN2, FBLN5, FBRSL1, FBXL20, FBXO21, FBXO30, FBXO33, FBXW7, FCHSD1, FEM1B, FGD6, FGF14, FIGN, FKBP14, FLRT3, FNDC4, FOSB, FOSL2, FOXB1, FOXN3, FOXN4, FOXO4, FOXP2, FOXP4, FOXQ1, FRMD4A, FRMPD3, FRYL, FUBP1, FUBP3, FURIN, FUT9, FXR2, FZD3, G6PC3, GAB1, GABBR2, GABRB1, GAD1, GALNT3, GALNT5, GALNT7, GAREM1, GATA2, GATA6, GATAD2A, GCC1, GCC2, GCNT2, GDF11, GDF6, GFPT1, GFPT2, GGA2, GHR, GJA3, GLRA2, GLTP, GMPS, GNA13, GNB5, GNG12, GNS, GOLGA6A, GOLGA6B, GOLGA6C, GOLGA6D, GOLGA6L10, GOLGA6L4, GOLGA8A, GOLM1, GORASP1, GPAM, GPATCH2L, GPD2, GPR135, GPR174, GPR61, GPR75, GPRIN2, GPRIN3, GRAMD2A, GRB2, GREB1L, GREM1, GRIA1, GRIK3, GRIN2B, GRIN2D, GRM5, GSK3B, GSPT1, GSPT2, GTF2A2, GXYLT1, H3-3B, H3-5, HAND2, HAO1, HAPLN1, HBEGF, HCN4, HDAC4, HECTD1, HEG1, HGF, HIC1, HIP1, HIPK2, HIPK3, HIVEP3, HLX, HMGB3, HNF4G, HNRNPF, HOXA10, HOXA13, HOXA5, HOXA9, HOXB8, HOXC6, HSD17B8, HSPD1, HTT, HUNK, HYCC1, HYCC2, ID3, IFFO2, IGF1, IGLON5, IGSF3, IKZF1, IKZF2, IKZF5, ILDR2, ING5, INO80D, INSM1, INSR, IPMK, IPO7, IRS1, IRS4, ISL1, ITGA2, ITGA5, ITGA8, ITPKC, ITSN2, JADE2, JAG1, JCHAIN, JMJD1C, KAT6A, KAT7, KBTBD11, KBTBD8, KCMF1, KCNA1, KCNA4, KCNA6, KCNAB1, KCND3, KCNJ3, KCNJ6, KCNK10, KCNK12, KCNK2, KCNMB4, KCNN3, KCTD16, KDM3A, KDM7A, KIAA0232, KIAA1549, KIAA1549L, KIF3A, KIRREL1, KITLG, KLF3, KLF4, KLHDC8A, KLHL18, KLHL31, KMT2A, KMT2C, KPNA3, KPNA5, KPNA6, KPNB1, KSR1, LANCL3, LAPTM4B, LARP4, LASP1, LBH, LCOR, LDLR, LDLRAD3, LEP, LHX1, LIFR, LIMK1, LIN28A, LIN28B, LIN7C, LMBR1L, LMNB1, LMTK2, LMX1B, LONRF1, LOX, LPCAT1, LRAT, LRATD2, LRP6, LRRFIP1, LSAMP, LSM12, LYPD3, LYSMD3, LZTS3, MACROH2A1, MAFG, MAGI3, MAN2A1, MAN2A2, MANEAL, MAP2K7, MAP3K2, MAP3K4, MAP4K5, MAPK1, MAPK10, MAPK14, MAPK6, MAPK8IP3, MAPKAPK3, MAPRE2, MARCHF5, MARCHF8, MARCKS, MATN3, MBD5, MBLAC2, MBOAT2, MBTD1, MCF2L, MDFI, MDGA1, MDM4, MDN1, MED1, MED12L, MED13, MED13L, MED14, MEGF11, MEIS2, MEPCE, MET, METTL21A, MFHAS1, MGAT1, MGAT4B, MICAL2, MICU3, MIEF1, MIER2, MIER3, MIGA2, MINPP1, MIPOL1, MKNK2, MLLT10, MMD, MME, MN1, MNT, MOB1B, MOSMO, MOSPD3, MPP2, MPPED2, MSANTD3-TMEFF1, MSI1, MSI2, MSL1, MTA3, MTDH, MTMR4, MTSS2, MTURN, MUC19, MVB12B, MXI1, MYBL1, MYH10, MYOCD, MYT1, N4BP1, NAA15, NAA50, NABP1, NACC2, NAIF1, NALF1, NALF2, NAPEPLD, NAV2, NAV3, NBEAL1, NCAM1, NCAN, NCBP3, NCOA1, NCOA7, NCS1, NDST1, NDUFS4, NEBL, NECTIN4, NEDD4, NEK2, NEK6, NEMP2, NEO1, NETO1, NETO2, NEURL1B, NEURL4, NEUROD4, NEUROD6, NF1, NFASC, NFAT5, NFE2L2, NFIA, NFIB, NFX1, NGFR, NGLY1, NHS, NIBAN1, NIPAL4, NIPBL, NKX3-2, NLN, NMRK1, NOL4, NOVA1, NPAS3, NPAT, NPEPPS, NPTX1, NPTX2, NPTXR, NR1D2, NR2F2, NR2F6, NR5A2, NRARP, NRBF2, NREP, NRIP2, NRK, NRP2, NRXN1, NSD1, NT5C1A, NTN1, NUP210, NUS1, NXF1, NXT2, OAF, ONECUT2, ONECUT3, OPA1, ORC5, OSBPL10, OSER1, OTUD7A, OTULIN, OTX2, P2RY2, PACS1, PAIP2, PAIP2B, PALM2AKAP2, PANK1, PAPPA, PAPSS2, PARD6B, PAX6, PAX9, PCDH1, PCDH9, PCGF3, PCM1, PCNX1, PDE10A, PDE1B, PDE3A, PDE3B, PDE7B, PDE8B, PDGFRA, PDHX, PDIA5, PDK1, PDK3, PDLIM2, PDLIM4, PDP2, PDPK1, PDPN, PDS5B, PEAK1, PEDS1, PEDS1-UBE2V1, PEG10, PELI2, PELI3, PER2, PFKM, PGAP1, PGM2L1, PGP, PHAF1, PHB1, PHC2, PHF20, PHF6, PHGDH, PHLPP2, PIK3C2A, PIK3CA, PIK3R1, PITHD1, PITPNM2, PKIA, PKIB, PLA2G15, PLAA, PLAG1, PLAGL1, PLAGL2, PLCE1, PLCL2, PLEKHH1, PLEKHH2, PLEKHM1, PLK2, PLPP3, PLPPR1, PLPPR5, PLXNC1, PLXND1, PMF1-BGLAP, PNISR, PNRC2, POFUT1, POGLUT1, POGZ, POM121C, POTEG, POTEM, POU2F1, POU2F3, POU3F3, PPARG, PPARGC1A, PPFIA2, PPIF, PPIG, PPM1E, PPME1, PPP1CC, PPP1R9A, PPP4C, PPP4R2, PRCP, PRDM16, PRELID2, PRICKLE1, PRKD1, PRKX, PRMT8, PRPF19, PRR12, PSEN1, PSME3IP1, PTBP2, PTCHD1, PTCHD4, PTGDR, PTGER3, PTGFRN, PTGR3, PTPN4, PTPN5, PTPN9, PTPRB, PTPRT, PURA, PXN, QKI, RAB11FIP1, RAB15, RAB20, RAB24, RAB27A, RAB33B, RAB39B, RAB4A, RAD51D, RAD54L2, RAI14, RALGAPA2, RAP1B, RAPGEF2, RARA, RASA2, RASD2, RASGEF1B, RBM15B, RBP2, RBPMS2, RCAN2, RCOR3, REEP2, RELN, REPS1, RERE, RESF1, RET, RETREG3, RFX3, RGL2, RGPD4, RGPD6, RGS17, RIMS3, RIPOR2, RLIM, RND3, RNF141, RNF144A, RNF146, RNF182, RNF38, RNGTT, RNPEPL1, ROBO1, ROR1, RORA, RORB, RPGRIP1L, RPL36A-HNRNPH2, RPN1, RPS6KA5, RPS6KB1, RRAS, RREB1, RSBN1, RSBN1L, RSPO3, RUFY3, RUNX1, RXRA, RYBP, SALL4, SAMD10, SAMD12, SAMD9L, SAMTOR, SAR1A, SASH1, SATB2, SAYSD1, SBNO1, SCAI, SCAMP3, SCD, SCN1A, SCN3B, SCYL3, SEC22A, SEC24A, SEC61A1, SEM1, SEMA6A, SEMA6D, SEMA7A, SERBP1, SERTAD2, SET, SETD7, SFMBT1, SFMBT2, SFPQ, SFRP1, SFXN2, SGMS1, SGPP1, SH2D3C, SH3BGRL2, SH3PXD2A, SH3RF1, SHE, SHH, SHISA6, SHOC2, SIK1, SIPA1L3, SIRT1, SIX1, SKOR1, SLC10A7, SLC16A1, SLC16A10, SLC22A23, SLC24A4, SLC25A16, SLC25A25, SLC26A11, SLC29A4, SLC30A7, SLC35F1, SLC35F3, SLC38A4, SLC39A10, SLC39A11, SLC39A13, SLC5A3, SLC6A1, SLC6A6, SLC7A11, SLC7A14, SLC8A1, SLC9A7, SLCO3A1, SLIT1, SLIT2, SLITRK3, SLK, SMAD2, SMAD5, SMAD9, SMAP1, SMARCA2, SMG1, SMIM14, SMIM17, SMPD3, SMURF2, SNAI1, SNAP25, SNX12, SNX18, SOCS5, SOCS6, SORL1, SOS1, SOWAHA, SOX11, SOX7, SP1, SP2, SP4, SPATA2, SPG21, SPINDOC, SPOPL, SPRY2, SPRY3, SPTBN1, SPTLC2, SPTY2D1, SRCIN1, SREK1, SRGAP2, SRL, SRP72, SRPK2, SRSF1, SRSF9, SS18, SS18L1, SSH1, ST6GALNAC3, ST8SIA4, STAB2, STAC, STAG1, STAT1, STEAP3, STIM2, STIMATE, STK24, STK32B, STK35, STK38L, STK39, STK40, STOX2, STRN4, SUCO, SURF4, SUZ12, SV2A, SYDE1, SYNDIG1, SYNRG, SYT1, SYT2, SZRD1, TACC1, TAF3, TAF4, TAF5L, TAL1, TANC2, TAOK1, TAS2R5, TBC1D13, TBC1D22B, TBC1D25, TBC1D4, TBC1D9B, TCEANC2, TCF4, TCIM, TDP1, TEAD1, TENT4A, TERF2, TET1, TEX2, TFDP2, TFEB, TGFBR1, TGFBR2, TGFBR3, TGIF2, TGOLN2, THAP1, THAP11, THAP2, THOC1, THRB, TIAL1, TLK2, TLNRD1, TLX1, TMBIM6, TMCC1, TMED5, TMEFF1, TMEM120B, TMEM123, TMEM132E, TMEM151B, TMEM167A, TMEM170A, TMEM170B, TMEM178B, TMEM229A, TMEM248, TMEM25, TMEM266, TMEM64, TMEM91, TMSB10, TMTC2, TMX1, TNIK, TNPO1, TNR, TNRC18, TNRC6B, TOX4, TPD52L2, TRABD, TRAF3, TRAPPC8, TRERF1, TRIM23, TRIM67, TRIP4, TRMT2A, TRPV3, TSC1, TSPAN14, TSTD2, TTC28, TTC39A, TTC9, TUB, TXLNG, TXNIP, TYW1, UAP1, UBE2D1, UBE2E2, UBE2E3, UBE2F, UBE2K, UBE2N, UBE2NL, UBE2V1, UBE2W, UBN2, UBR1, UBR5, UBXN7, UGCG, UGT8, ULK1, UNC13C, UNC80, UNKL, UPF1, URGCP, USP42, USP46, USP49, UST, VANGL1, VANGL2, VASH2, VAT1L, VAV3, VCAN, VCL, VEGFC, VGLL3, VPS4B, VWC2L, VWDE, WASHC4, WBP1L, WDFY2, WDR7, WDTC1, WEE1, WIPF2, WNK1, WNK3, WNT3A, WSB1, XCR1, XPR1, YPEL2, YPEL3, YWHAB, ZBTB14, ZBTB20, ZBTB3, ZBTB34, ZBTB37, ZBTB39, ZBTB42, ZC3H12B, ZC3H12C, ZC3H12D, ZCCHC24, ZEB1, ZFHX3, ZFHX4, ZFP36L1, ZFP36L2, ZHX1, ZKSCAN2, ZMAT3, ZMYM4, ZNF185, ZNF24, ZNF280C, ZNF385A, ZNF385D, ZNF395, ZNF462, ZNF488, ZNF608, ZNF618, ZNF638, ZNF652, ZNF704, ZNF784, ZNF800, ZNF827, ZNRD2, ZZZ3
